Paper: PMC10116572
Source: Rummagene, which extracts columns of genes from supplementary tables. Genes are given as human symbols even where the study used another organism, and not in the table's order.

Column: Table1.DOCX-3-
Caption: Click here for additional data file
Genes (19): RPS19, RPS25, RPS5, RPS29, RPS21, RPS16, RPS20, RPS27, FAU, RPS26, RPS15, RPS13, RPS28, PSMD1, RPS24, RPS18, RPS23, HTR1E, RPS17
